Source: Rummagene, which extracts columns of genes from supplementary tables. Genes are given as human symbols even where the study used another organism, and not in the table's order.

Genes (115): GLRX, S1PR1, ADA, BMP7, PPBP, AQP1, SLC2A1, CXCL2, LAMA3, EFNA1, ANGPTL4, MXD1, CDKN1A, HMOX1, PTPN14, NR1D1, VDR, SORT1, IL33, MMP13, VEGFA, RAMP2, TPR, MAP4K4, PARP1, DCN, LIMS2, EPHA1, PPFIA1, MMP10, PLA2G7, ARHGDIB, SEMA6D, CLDN4, ARRB1, SLPI, NGFR, CCRL2, DAB2, TNFSF12, DLL1, S100A8, TNFRSF9, PLEC, MIA3, LYPD3, CXCL11, PTGS2, SAA1, CXCR3, DUSP1, NOS2, ENPP2, TNC, CD38, SELL, SORD, SDC3, CXCL3, STAT1, LCP1, KRT16, LAMB3, PIK3CD, MMP19, ADM, NOG, MGP, TNF, CTSV, LGALS3, TCOF1, TNFRSF21, NOD2, WNT5A, S100A4, IL1A, ID2, PTHLH, NCKAP1L, TP53INP1, IL7, CSF2RB, LCN2, SPATA13, NDRG2, ITGB7, PDGFRB, ITSN1, PGGT1B, MYH9, HCAR2, PGF, IL27RA, CSF2, CCK, MCM3, TSC2, STC1, CXCL6, SLC3A2, MAP1B, NFIX, IRGM, IL24, BRCA1, HIF1A, CSF3, S100A14, NARS1, FERMT1, SOD3, TREM2, ALCAM, MCAM
Column: pone.0058329.s004.xls-S_Table_3B-Gene_Symbol
Caption: expressing cells in both the microarray assay (29/153 genes, p value 5.58×10−8 to 9.38×10−3; **Table S3A**)  (XLS)  Click here for additional data file

Genes (24): GEMIN5, MECP2, SRSF3, SCAF11, SRSF2, SFPQ, TCERG1, RBFOX2, GEMIN6, HNRNPM, ZNF638, FUS, CELF1, HNRNPD, TRA2B, SRSF4, SRSF1, CLK4, HNRNPC, HNRNPU, CELF4, SYNCRIP, CLK2, PRP4K
Column: pone.0058329.s005.xls-Sheet0-Gene_Symbol
Caption: of additional splicing-associated genes was identified through mining of the RNA-seq and microarray data (**Table S4**)  (XLS)  Click here for additional data file

Paper: PMC3590134
